Source: Rummagene, which extracts columns of genes from supplementary tables. Genes are given as human symbols even where the study used another organism, and not in the table's order.

Genes (5): CTLA4, IL10, MBL2, NOD2, TNF
Column: v1.xml-Table_7-Gene

Paper: PMC2718064
